Paper: PMC13705567
Gene lists read by software from the paper's tables and supplementary files (Rummagene). Names were converted to human gene symbols, whatever the organism studied; row order is not kept.

Column: v1.xml-Table_3-Mechanism
Genes (6): IRF7, KLF15, KLF2, KLF4, KLF5, ZEB2
